Paper: PMC12823656
Gene lists read by software from the paper's tables and supplementary files (Rummagene). Names were converted to human gene symbols, whatever the organism studied; row order is not kept.

Column: 41598_2025_Article_32547.nxml-Table_2-Gene
Genes (9): ATG5, EIF4EBP1, FABP1, FASN, GHR, IGF1, MTOR, RPL19, SOD2

Column: 41598_2025_Article_32547.nxml-Table_3-Gene
Genes (8): ATG5, EIF4EBP1, FABP1, FASN, GHR, IGF1, MTOR, SOD2
